Paper: PMC3983231
Source: Rummagene, which extracts columns of genes from supplementary tables. Genes are given as human symbols even where the study used another organism, and not in the table's order.

Column: pone.0094697.s001.xls-Sheet1-Unnamed_1
Caption: disease genes, including the genes relevant with blood lipids [8] and cholic acid metabolism (**Table S1**)  List of the genes captured in the present study.(XLS)  Click here for additional data file
Genes (165): ABCA1, ABCA2, ABCA8, ABCG1, ABCG5, ABCG8, ABO, ACAA2, ACOX2, ACOX3, AKR1C4, AKR1D1, AMPD3, ANGPTL3, ANGPTL4, APOA1, APOA2, APOB, APOE, APOF, APOL1, APOL2, ARHGEF10L, ARL15, ATP8B1, BAAT, BRAP, CAPN3, CAV1, CEL, CELA3A, CELA3B, CETP, CILP2, CITED2, CMIP, COBLL1, CTF1, CUBN, CYB5R3, CYP11A1, CYP26A1, CYP39A1, CYP46A1, CYP51A1, CYP7A1, CYP7B1, DHCR24, DHCR7, DNAH11, EBP, EPHX2, ERGIC3, EVI5, FADS1, FDFT1, FDPS, FDXR, FRK, FRMD5, GALNT2, GBA2, GCKR, GHR, GPAM, HDLBP, HFE, HMGCR, HMGCS1, HMGCS2, HNF1A, HNF4A, HPR, HSD3B7, IDI1, IHH, IL4, ILRUN, IRF2BP2, IRS1, ITIH4, JMJD1C, KLF14, KLHL8, LACTB, LCAT, LDLR, LDLRAP1, LILRA3, LIPC, LIPE, LIPG, LPA, LPL, LRP1, LRP4, MAFB, MALL, MAMSTR, MAP3K1, MBTPS1, MBTPS2, MC4R, MLXIPL, MSL2, MTARC1, MVD, MVK, MYLIP, NAT2, NPC1, NPC1L1, NR0B2, NR1H4, NSDHL, NYNRIN, OSBPL1A, OSBPL5, OSBPL7, PABPC4, PCSK9, PDE3A, PGS1, PINX1, PLA2G6, PLEC, PLTP, PMVK, PPARD, PPP1R17, PPP1R3B, PRKAA1, PRKAG2, RAB3GAP1, RAF1, SBNO1, SCAP, SCARB1, SLC39A8, SOAT1, SOAT2, SORL1, SORT1, SPTY2D1, SREBF1, SREBF2, ST3GAL4, STAR, STARD3, SULT2A1, SYP, TIMD4, TM7SF2, TOP1, TRERF1, TRHDE, TRIB1, TRPS1, TTC39B, TYW1B, UBASH3B, UBE2L3, VLDLR, ZNF648, ZNF664
